Paper: PMC12434090
Gene lists read by software from the paper's tables and supplementary files (Rummagene). Names were converted to human gene symbols, whatever the organism studied; row order is not kept.

Column: fbioe-13-1594207.nxml-TABLE_1-Component
Genes (6): C6, C7, C3, C4A, C2, C5
